Paper: PMC10575631 (part 2 of 2)
Source: Rummagene, which extracts columns of genes from supplementary tables. Genes are given as human symbols even where the study used another organism, and not in the table's order.

Column: elife-88459-supp4.xlsx-Supplemental_File_4-Unnamed_1
Caption: This frequency analysis identified 142 differentially abundant proteins occurring frequently across all enriched pathways (**Supplementary file 4**)  Frequency of proteins identified by GSEA.Absolute GSEA was carried out searching through more than 10,000 different cellular pathways obtained across well-annotated gene sets (c2_cp; c3_tft; c4_cgn; c5_bp; c5_mf; c7). The pathways identified through the GSEA were sorted according to the nominal p-value (<0.05). The list of enriched genes was then identified for each significant pathway and their recurrence in other pathways among all studied gene sets. The genes with the highest frequency across the multiple significant pathways (top 90 percentile cut-off; a total of 142 proteins) were selected for subsequent analysis
Genes (1109): STMN1 MYH3 ALDOC TWF1 BZW1 LETM1 DAD1 SRSF4 ERO1A GSTM1 SFRP1 NOMO1 GPM6B EIF3A DCTN4 NOLC1 HMOX2 PSMD5 MAP6 CLCN4 PPM1A CAND1 NID2 EEA1 IDH3G CLCN5 G6PD SNRPA GFPT2 RRBP1 TES COPA NAMPT MTCL3 PSPC1 ARF1 MAK MPI DBNL KIF2A ABR ARL1 CD276 SF3B2 GCN1 PDIA4 EHD2 PACS1 SND1 SBDS FAHD1 MYOM3 HMGB2 LAMB1 KLC1 PELP1 GNA13 ANXA5 STT3A DCLK1 CRK TKT KTN1 SCYL2 UBR4 RIC8A NONO UBA3 SAFB2 ABCD3 CUL4A ARF4 RTN3 RBM15 GDAP1 AGO1 CMTR1 MARK3 FOLR1 EMC1 IDE CUL5 SUGP2 GNAI2 FZD7 SRPRB NUDC PIN1 ANXA2 HPCA GGA1 MATR3 TBL2 FOXK1 FKBP4 P4HA2 RAB12 MATN2 TMX3 SNX3 HACD3 TBCA CARM1 HDHD2 U2AF2 L1CAM UBE2O ARPC3 SNTB2 FNTA CNTN2 EXOC1 WASF1 SRPK2 LAMA5 PDXK AP3D1 IGSF3 RAB3B OLA1 HMGN2 NUDT5 PCLO SKP1 P3H3 LY6H RAP2A RTRAF MAP1B CSDE1 NCAN VAPB NUMA1 PPIH RAB14 DEK LARP1 TMX1 GNA12 IPO9 GNL1 SYK SURF4 RBM14 AMPH PLTP IPO8 UBE2N HGS FUS DDX21 CSK G3BP1 EIF3I GGCT MYH14 MON2 HUWE1 LMNA DHRS7 SCRIB CALD1 MYADM RAB34 GSK3A CSPG4 CUTA APMAP SNTB1 DCTN2 LMNB1 HIP1 MCTS1 SHPK TMOD1 MYLK MOV10 GLRX3 NSF TPM2 BAG6 VDAC1 WDR37 GSTK1 RUFY3 EHD4 DDX3Y STRN3 SFXN1 DCX FBN1 CCAR1 BRSK2 PCNA TOP2A CLGN GNAQ RAB37 SDHA MAP1S CHTOP LCK SPCS2 YLPM1 MYO1B RRAGC NEXN EIF3D CHMP6 COPG1 USP9X MYOF CASQ2 PALM SVIL GMPR2 KCTD8 MLEC CRIP2 RPN2 CHMP5 CD47 APOE HMGN4 TMED7 ELOC GYS1 TPM1 CIRBP MCM6 STAU2 KIF1A SP100 ASPH CUL2 ETHE1 PLCL1 DDX23 MRE11 DCTN1 CDK2 ANXA1 GHITM SCYL1 VPS18 ASAH1 MYH8 ERP44 OGDHL PARVA NUP43 GYS2 ARPC5 VPS29 PPM1F MCM7 NUCB2 UBE2Z MYOM2 LSM4 PKN1 DPM1 PPIC PCCA RAC2 EFHD2 RBM4B ELN ETFB GFPT1 FABP5 ASAP1 NQO2 RAB3D FGFR3 SUMO2 LAMC1 PLCB3 ANXA4 PYGL PEBP1 OXSR1 CKAP4 PRKDC MOGS PPM1G ARL8A FKBP3 PXDN ENAH CAND2 CNN2 MCM4 AP2A2 TNNC2 NEO1 UBFD1 LRBA RDH11 DDX1 GABPA ETFA SLK SRSF6 SSRP1 UBA6 MFAP2 OBSL1 ATP9A PPID ALDOA CHD3 DCPS SKIC3 NAT10 ACLY STX1A TBCE CD81 LMAN1 BRD4 SRRT PARK7 TRAP1 HM13 TECR MYL4 SAR1A CALR PAIP1 ARL8B RTN1 CDK3 YKT6 BCAT1 RAP1A GNAI3 CBX5 PRDX3 CLIC1 EXOC8 ACTN1 P4HA1 PIGU PTK7 EPN1 RAD21 EIF3E RACK1 AKT1 CKAP5 HKDC1 MECP2 ANK3 GPM6A VAT1 CLIC6 GMPPB NEDD4 U2AF1 SF3B1 TRIM2 AGO3 UFD1 VPS4A COPZ1 AGO2 RELCH SYT1 DNPEP DHX30 NPTN PHB1 AP3M1 MARK2 OGA ALDH2 CDS2 PCBP3 EIF3B XPO4 PRRC1 FARP1 SUMO1 PLCD1 XIRP1 STK24 ITPA COX5A PCBP1 CDK9 IPO5 MYPN UGDH PURA EPHA2 RAP2C NEGR1 FUBP1 SUN2 PTPRS TNNT2 WDR47 STAT1 TPR ELP3 FYN HIP1R CLIC4 TNNC1 CALM1 PCBP2 ABCF1 GPX1 RBBP4 PDIA6 GNAI1 NIT1 RAB7A QKI SRSF5 LAMA1 DHCR7 FEN1 PTCD3 AGAP3 HMGB3 TRA2A SNX4 USO1 TBCD TFG CCAR2 GFAP LBR HDGF GIT2 DOCK7 PTBP3 TNIK FKBP2 FLII RPAP1 FBLN1 FKBP8 ARL3 NUP93 PHB2 AQR SRPX PEA15 PGAM1 GSK3B EIF3K AIFM1 SMU1 SARNP NEMF RCC2 RAB1B RAB21 EIF3G ABI2 NUDT3 RAB2A MCM5 VAMP2 UMPS STAT3 LDHA CMC2 LAMA4 IMPA1 SRSF3 DENR SAE1 NXN PDCD6 LRP1B EIF3C NFIB CHID1 LRP1 DDX42 UBE3A TPM4 RAB3A NQO1 HSPB2 MESD RAB10 EIF3J MYO1C CALB1 GNAZ PMVK SGTA PRPS1 GANAB XRCC1 HDAC2 FSD1 GMFB TPP1 PRDX5 APEX1 PTGIS DMD CSN3 PON2 PSMD4 UBE2C G3BP2 CROCC CNOT1 STT3B UFL1 PEF1 TFAM SYNC TIPRL DCXR MYL1 FABP7 UCHL1 RBM26 GSTM5 PSMD6 MTPN POSTN MYEF2 CNN3 SRSF9 SEC13 SNX27 ABCF3 TRA2B FMR1 TIGAR STK26 MAP1A CDK18 GAMT CALU PSMD2 RAB18 SRPRA PDE12 MTAP RAB13 GSTP1 FUBP3 RALB MCM2 H2BC12L TOP2B NIT2 AP1B1 PRAF2 GNS RPE PLEC FN3K HSDL2 TSN LDHB EIF3F REEP5 MYOM1 RAB5C RCN2 GSTT1 RAB6A VAPA CISD2 PSMD8 RAB15 RALA NID1 EIF3L NOP58 WDR82 MYBPH CDK5 TMOD2 PURB FLNA SPON1 UBA1 CBR1 GSTM2 DIP2B STRN4 BDH2 ILF3 PPIL1 SAR1B AGAP1 MSH2 TNPO3 VDAC3 LSM12 MSMO1 DDX5 DKC1 BCR RAN PLD3 SEC63 MYH4 MYL6B MAP4 GGH PTGR1 NBAS AP1M1 PXDNL PSMD3 PGAM5 PSME2 SF3A1 HMGB1 NUBP2 RAB5A PGK1 TLN2 PALLD PRDX1 TPBG AP3B1 RAC1 SNX6 MYDGF MYH13 RALYL OBSCN XPO1 VAT1L MACF1 KRT84 CPNE4 PPIA FBN2 CUL1 GLOD4 TPM3 MYL6 RAB6B FEM1C IST1 IPO7 DCLK2 RAB3C ABCE1 AAAS STK39 CDK6 LMAN2 LSAMP UXS1 MAT2B CPSF6 CENPV MTA2 SRP14 SMC1A SEC62 VPS35 GSTO1 LMF2 AHSA1 DDX3X IVD DDAH1 KIF1C RBM4 STRAP TMX2 TKFC PDCD4 RRAS2 PLIN3 PBDC1 SYN3 PTN OGFR PDPR ANXA6 PYGM CRKL ASNS TBR1 SRP72 IRGQ NBEA ACACA SFPQ TNNT1 RAB8B PANK4 PRPS2 PTBP1 CUL3 STAU1 ICE1 DTD1 FHL1 ILKAP PRDX6 SNW1 HMGN1 AMPD2 POGZ PARP1 HIBCH TMED2 CAP1 SCD5 CNDP2 ADRM1 ADK VTA1 DDX50 KLC4 PGM5 RAB8A PPM1B MANF ACTN2 PDS5B SF3B3 COPB2 CTCF ANK2 VDAC2 CRYAB RHOA CPNE3 SV2A RHOB NCLN KDM1A CNPY2 GNA11 ACYP1 HSPB1 FTO PPT1 CLIP1 GALK1 CAP2 NFIA EHD1 XPO7 AP2M1 MSH6 GNA14 BAX RGPD3 TBCC MYH2 MYO5B PYGB PEPD LIN7A CD59 MYL9 DCTN3 BLK ECH1 PPIB RTCA USP9Y STX7 TWF2 MAGT1 TLN1 GSTA4 CLCN3 TRIO FAF2 BASP1 DDB1 TMED4 PIGS FBLL1 SFXN3 REV1 STX1B BUB3 PSME1 ISLR BZW2 KIF5A CUL4B MOB1A CPSF3 DHX9 LAMB2 AP1G1 ACTB AGK PUF60 TBCB MTCH2 AP2B1 DPP3 NOVA2 CORO7 STIP1 PRDX4 NELFB AKT3 ELOB EXOC4 AASS MYO6 RBBP7 DNM1L ILF2 PRR36 MFN2 CNTN1 FREM2 CBR3 NAA15 XRCC6 PTBP2 RAB2B PTMS RBM39 MARK1 ILK ACSL1 CDK1 CHD4 LIN7C CDK12 SRSF7 PRKRA SRSF1 DCC XPOT DDX6 NSUN2 ECI1 FZD2 DUT TNNT3 CBX1 ACSL3 FAS ESYT1 GPAA1 RHOC PIR SARM1 NCDN ANXA7 NEDD8 XRCC5 CTBP1 GIT1 GBF1 CALB2 PA2G4 GRB2 DDAH2 BTF3 DDX46 NUBP1 PGM2 COPE CELF2 FLOT2 LDB3 CELF1 LUC7L BLVRB RAB1A SMAP2 DAG1 SYNJ1 TMCO1 ERP29 MYOZ2 TXNL1 MCM3 ARF6 BPNT1 NOVA1 ZW10 PSIP1 CNTFR ARF5 TOM1 MEAK7 FXR1 CAPZB DVL3 RAB35 RIDA HYOU1 NCALD LASP1 MIF RYR1 CMC1 LAMB4 P3H1 GMPPA TPPP3 RAP1B ZYX UBE3C MYH6 RAB4A SMAP1 SMG1 DHX15 BIN1 PDS5A SDC2 NCAM1 OTUB1 PPM1E FSCN1 NASP NSDHL RBM25 VPS45 ARPC2 CDC73 FKBP9 PRDX2 SRC TTYH3 PDIA3 TMED9 SNX2 LAMP2 HCFC1 CDC37 NPC2 RALY CSN2 C1QBP CLIP2 PGS1 VPS4B CD9 GTF2I SMC3 PBX1 SRP54 CNBP RPN1 AIMP1 AP3B2 STK25 CTBP2 VAC14 MYH9 GSTM3 RTN4 LMNB2 MYH11 PLOD2 WLS AP3M2 EHD3 MMS19 RTCB TNPO1 PPME1 RO60 PAK1 GGA2 RBM12 TPP2 NEK6 HMGA2 ACAD9 MTREX FADS2 CPNE1 WDR1 API5 HDAC1 AIMP2 UBXN6 MTA1 CPSF7 BRSK1 HSDL1 STAG2 SRR SF3A3 TNPO2 FBN3 SRP68 MYH10 CRTAP PAK2 HINT1 KRT81 ATP4A BAZ1B VAMP3 AP2A1 HPF1 SULF1 RAC3 PSMD7 GPC1 MYO5A SNX12 COPG2 STRBP NAGK MYH1 TNNI1 ARPC4 KRT85 BLMH PGM1 PGK2 DDX17 GATM IDH3A FLNC PAK3 SRSF2 KLC2 SART3 STMN2 ACADM AKT2 ACTN4 PCCB IPO4 TCEA1 PLOD3 RCC1 PSMD1 NMT2 MEST SYN1 COTL1 ALDOB SYN2 PLOD1 CBX3 NAA10 SCRN1 CD44 GRHPR RCN1 GDPD1 SMYD1 RBM8A GPC2 NOP56 PLCG1 NUCB1 ACTN3 ACOT9 TIA1 MTA3 DDX18 RBMX OAT CDC42 PTPRD MORC2 ERBB2 TOP1 FLNB UBE2K EMD KIF5C EDC4 GPX8 CPT2 CSTF3 SET CHD5 ANXA3 MYH7 NDRG2 GLYR1 PTPA RBP2 EFL1 SCFD1 PPOX VPS51 SF3B4 THYN1 FLOT1 ZFR HEXA STX12 NMT1 KIF1B RHEB HTRA1 FIS1 NCBP1

Column: elife-88459-supp4.xlsx-Supplemental_File_4-Unnamed_5
Genes (1128): DHX15 STAT1 NAA16 NUCB2 NEO1 RTN4 GATM DDX42 SDHB HSPB1 TNNT1 ABCE1 NDRG2 COMT PGAM5 YKT6 TMX1 AGK ANXA2 LMNB1 CRK PRDX4 TRA2A GSTT1 IGSF3 BAZ1B TNNI1 RELCH ARF4 PKN1 FUBP3 RHOB EFHD2 MYO5B NASP NOP56 UBE2N PPIL1 DENR COPA CDK1 ARPC3 LAMB1 COPE NUBP2 G3BP1 RAD21 PEBP1 CUL2 MYL1 FBLL1 GYS1 FMR1 SEC62 OTUB1 RALYL STK24 MLEC WDR18 CLIP1 GPX1 SEC13 PIGU MTCL3 TPPP3 TOP2A PSMD3 GNA12 PRDX2 TPP2 TNNT3 MAP4 DDAH2 P3H1 RAB10 PTN SYNM PSIP1 RAP1A ELOB KRT85 SUGP2 PCCB RAI14 AASS FEN1 DNPEP GDAP1 GPC4 RDH11 LIN7C PANK4 NOP2 MYADM AP1M1 EFL1 SEC63 MORC2 MOB1A TBR1 DIP2B COPB2 XPO7 RBM12 MYOZ2 OGA GLOD4 FYN TMCO1 IDE XRCC1 STAU2 NIT1 ACAD8 ARF6 VPS51 EIF3G GSTM2 NUDT3 AGAP1 CNTFR BLVRB CDK6 FIS1 STRN3 SNX2 PRDX6 CELF2 TPM4 LSM3 FN3K RTN1 GANAB FKBP8 RAB34 KRT84 STX1A WASF2 SRP14 POSTN GPX8 MYEF2 CRTAP TNNC1 RBM39 MTCH2 FOLR1 NSUN2 PDS5A CBX5 ISLR EDC4 PSMD4 CUL3 PPM1A PTBP2 PPIH FZD2 RACK1 RAD50 TPM2 PRKDC DBR1 MYOM2 TPR RAB12 TRAPPC14 AP2A1 HSDL2 TMOD1 LASP1 SMC3 AP2B1 ABCD3 PPME1 GCN1 UBE3A MYH3 GGA1 UXS1 SART3 RUFY3 NAA10 CDC5L MECP2 PSMD5 AP1G1 DCLK1 HYOU1 GPSM1 HACD3 AP3D1 MYOM1 ALDOB DDX6 RPE MAP1A NUP93 RYR1 WDR7 RTL8C SGTA LDHA RAB5C AIMP2 IST1 APOE VPS4A LSAMP SRP72 PIN1 SMAP2 PTPRD PTPA TNNC2 PBX1 RBM14 DPM1 LMAN1 DCX KIF5C GSTO1 EIF3D PTBP1 NOVA2 NOP58 UBA6 STX7 LETM1 CSK EIF3A PLIN3 AP3B2 LAMA4 NUDC SARNP BASP1 TPBG GLYR1 GFPT2 SRPX GSTM5 HPF1 RHOC OBSL1 MYOM3 PSMD1 XPOT CCAR2 SRSF5 STX1B RAB3B RAB5A CAMKV STK25 XIRP1 MATR3 SRPRA SARM1 GGCT APEX1 PYGB CBR3 PA2G4 CLIC6 SFXN3 TMED9 GNAI1 RAB6B STRAP FGFR3 RTCA DDB1 ARF1 CISD2 SYN2 ALDH2 PSMD2 SYNE1 DHRS7 ESYT1 TECR HKDC1 GSTA4 CUL4B NQO1 EHD2 BRD4 ACSL3 TRA2B SRPRB RRAGC AP2A2 RBM25 DCTN2 COTL1 VPS18 FTO RTRAF G6PD HTRA1 EIF3I DBNL NCAN GDPD1 FAS PLEC FZD7 RAB14 NFIB ACSL1 COX5A RGPD3 VAT1L VAPA YLPM1 PON2 CPNE1 EIF3F GNAQ LAMA1 MCM5 TBCA KDM1A RAB1B PGM5 CBX1 SLIRP TKFC CPNE4 HM13 MYH7 CELF1 SURF4 CNBP TBCD RAB37 CDK5 IPO7 LRBA CHD3 MYH6 ITPA PGM2 NEDD8 SAE1 PLOD2 ELOC FKBP9 ARL1 XPO1 KRT81 NFIA PRKRA UBA5 DCPS MATN2 HDAC2 TCEA1 SKP1 STT3A RAB6A SF3B1 CIRBP SET CRYAB FAF2 MANF API5 MCM4 CALD1 WASF1 SHPK USP9Y ILF3 NSF PTPRS FLNA CALM1 VDAC3 STRN4 ILF2 REV1 ANXA6 CADM3 UBFD1 GNA14 SND1 ACTN4 RCN2 SFXN1 MYLK RAB35 GSTP1 LRP1 KLC4 NTPCR ACOT9 KCTD8 MYH14 IDH3G MSH2 SAR1A PGAM1 HUWE1 CD47 PPIB LCK TBCE ARF5 CPSF6 SRC PARP1 UBR4 PTK7 MYH11 EHD4 CUL4A KLC1 GNA11 ZYX MTPN ALDOA SMG1 SMAP1 OBSCN SFRP1 GBF1 RBM4B MYO6 LSM4 EXOC7 ANK3 CAND1 XPO4 SYT1 COPG1 FLOT1 PNKP MIF PRPS1 EHD3 RAC2 RAB13 SMYD1 LMF2 GYS2 HSPB2 BCAT1 STK39 CDK2 MYL6B DOCK7 CAND2 BRSK1 TWF1 GMPR2 CUTA EIF3B TNIK GSTM3 MYH9 GMPPA ASAP1 MYH10 ANK2 RBMX ACTN3 CTBP1 PSME2 SPCS2 SGPL1 DDX50 PURB RRAS2 HDAC1 NBAS PRR36 REEP5 DMD ECI1 FLNB RAB18 RHEB TPM1 AP1B1 SFPQ LAMP2 ASNS PDPR AP3M2 IMPA1 RAB21 CNN3 DCTN3 PARVA QKI MACF1 UFD1 RBM15 RTCB ADK PPID VPS29 ATP4A PYGL CROCC USO1 AKT1 CPSF3 RCN1 UBA3 OGFR CDS2 RASA1 GAMT UBE2C CLCN3 NAMPT PRAF2 PAK1 DDX1 WDR37 DDX18 PLTP MYL9 GIT1 HMGA2 MYH4 GSK3A P4HA1 FXR1 BCR MARK1 ENAH DDX5 WDR1 HSDL1 VAPB OAT DAD1 RFC4 RBBP4 DHCR7 CTCF GTF2I OLA1 DRG1 MESD LAMC1 STIP1 RBM4 PACS1 SCYL2 CKAP5 CNDP2 STMN1 FLOT2 KIF1A RAP1B ASPH LCMT1 ANXA1 UBA1 UMPS PTGIS RAC3 DUT PCCA VTA1 PGM1 XRCC6 KIF2A EIF3L SYK GNAZ SUMO1 ASAH1 GSK3B MEAK7 SF3B3 MCM7 BLK AGO3 NOVA1 MYH13 SAR1B IDH3A FBN2 MYL6 GLRX3 NCBP1 MCTS1 ERP44 PPM1G GNAI3 PDIA6 CMC2 FEM1C MYOF SSRP1 CMTR1 GRB2 VDAC1 CASQ2 UBXN6 TMED2 APMAP MAK CUL1 PEPD ACADM SCRIB LUC7L CDC37 MAGT1 SRSF1 CDK3 RCC1 SF3A1 TMX3 CNPY2 MYL4 TPM3 SUN2 P4HA2 IVD RAP2A NOC2L SRP68 SVIL DHX30 PTGR1 MAP2 CSRP2 SF3A3 HMGB1 C1QBP ANXA4 NCALD ECH1 FSCN1 NID1 PIR KIF3A BTF3 AGO2 EIF3C EMD SNTB1 DKC1 TPP1 RAB4A ADPGK LIN7A DPP3 NOMO1 CNOT1 CHD4 CALU CD9 STRBP SULF1 SCFD1 PARK7 PDE12 PAIP1 MSH6 CLIC1 VAC14 RAC1 BLMH VAT1 FLII ZW10 PSPC1 STT3B DTD1 GGA2 FAHD1 NELFB PPOX FARP1 VPS45 TBL2 SKIC3 LSM12 TBCB ICE1 TNPO3 CHD5 CCAR1 SYNJ1 MTREX FLNC DDX17 MCM3 SNTB2 CLCN4 SV2A RALY SF3B2 ANXA7 HCFC1 AP3M1 PGS1 NUDT5 LRP1B TIPRL CPNE3 TLN2 CRIP2 COPZ1 CUL5 WDR47 NEK6 LMNA RAB15 DNM1L CDK12 ACTB DCC GMFB ALDOC GALK1 THYN1 TOM1 DCTN4 PEA15 UBE3C MRE11 CAP2 L1CAM HEXA FXR2 HDGF SRRT NID2 SYN1 HMGB2 DDX21 PXDNL AP2M1 RPN2 NMT2 GPAA1 H2BC12L ACTN2 DAG1 PAK2 TOP1 TFAM CALB2 ACACA LAMA5 SPON1 AMPH CHMP5 AGAP3 PTPRF PRPS2 SRSF7 HPCA PRDX3 CORO7 DDAH1 TPPP NAGK GPD1L SCYL1 SMU1 TRIM2 NONO NRCAM IRGQ SUMO2 COASY PPIC NFASC CD276 DDX23 SNX12 PHB2 SCRN1 ERH EIF3K LDHB TTYH3 RAP2C UBE2Z SNX27 PPM1F CALB1 UGDH NPC2 BUB3 COG6 G3BP2 GNA13 PRDX5 SMC1A LMAN2 CNPY3 NUP98 RAB1A CSN2 EIF3H GGH CMC1 RBM8A DDX3X IPO5 NPTN TNPO1 GNL1 PCBP2 ACLY CSPG4 RAP2B NBEA FHL1 LBR ERP29 LDB3 KIF5A RAN GPC2 TSN THY1 PCLO SNX6 U2AF2 PEF1 CALR PSMD8 TRAP1 CSDE1 KLC2 MPI ACTN1 MCM6 FUBP1 BIN1 LMNB2 PGK2 ARPC2 FSD1 SRSF4 BDH2 PSMD7 RPN1 NUCB1 CLGN NAT10 PBDC1 MAT2B RAB2A RAB3A ACYP1 HIP1R PDS5B CKAP4 NEXN CDK9 DHX9 EPN1 PDXK RAB3D PCNA GPM6B SRR PDCD4 XRCC5 FABP7 EXOC8 PAK3 PELP1 GFAP SLK MEST PHB1 CAP1 IPO8 HMGN2 RAB3C RAB8B AKT3 AGO1 SNRPA CBR1 ARL8B PLCL1 STAG2 XRN2 PSMD6 GSTK1 TFG MAP1B USP9X VPS35 RIC8A U2AF1 CSN3 RIDA AIMP1 DCTN1 PLD3 GFPT1 RHOA LAMB4 CHID1 ERBB2 BAG6 TEX10 VAMP3 SYNC RO60 PPT1 NEDD4 PRDX1 HIBCH AHSA1 CTBP2 FUS MYBPH PGK1 AMPD2 MTAP RRBP1 NIT2 NAA15 PXDN EIF3J COX6C TMED4 GPM6A HIP1 CD81 MCM2 TKT SAFB2 NOLC1 SP100 ETHE1 FKBP2 TNNT2 MYH1 KTN1 PSME1 SYNE2 ETFA RCC2 PPM1E AIFM1 COPG2 SNX4 FADS2 FBLN1 ABR MOGS MOV10 VPS4B NUBP1 CHTOP RALA HMGB3 SNX3 CLIC4 PCBP3 HGS TNPO2 NCAM1 GPC1 CPSF7 MYO1C FKBP4 ADRM1 ARL8A OGDHL UCHL1 NCLN GHITM HMOX2 CLIP2 CNN2 GIT2 BAX DEK FABP5 MTA2 SRP54 RAB8A PLCG1 RBBP7 SBDS ERO1A TOP2B BPNT1 IPO4 ABI2 RPAP1 TMED7 FREM2 GMPPB PCBP1 FSD1L ETFB STMN2 PRRC1 MYH2 EXOC1 ACAD9 CENPV ARL3 MARK3 VDAC2 ANXA5 NMT1 PLOD3 MSMO1 LARP1 CPT2 P3H3 GNL3 GNS NCDN MYO1B CBX3 MYH8 NSDHL SDHA MFAP2 STAT3 KIF1C ILK CHMP6 DDX3Y CRKL IPO9 PYGM UBE2K PLOD1 PIGS SRSF3 PPIA EIF3E SRSF9 PTCD3 ARPC4 BZW2 MYDGF MTA3 TMOD2 SYN3 DDX46 MAP1S PDIA3 APLP2 PUF60 PDIA4 MYPN FBN1 ABCF3 RTN3 CD44 ANXA3 RAB2B STK26 EXOC4 CAPZB BZW1 CD59 LAMB2 PDCD6 VAMP2 SRSF2 WDR82 OXSR1 HINT1 MTA1 PTMS CMBL PTBP3 SNW1 KIF1B TRIO GABPA TLN1 AKT2 MMS19 GSTM1 CDC42 GRHPR CDK18 UFL1 PPM1B PMVK CAPG NUMA1 RALB WLS MYO5A BSCL2 PALLD ABCF1 CLCN5 POGZ CNTN1 EEA1 PLCB3 RAB7A LY6H AP3B1 VAV2 SNX1 EHD1 TXNL1 NUP43 RBP2 HDHD2 SRSF6 GNAI2 CARM1 UBE2O FKBP3 DCLK2 CSTF3 DCXR

Column: elife-88459-supp4.xlsx-Supplemental_File_4-Unnamed_9
Genes (1104): MTA1 NEXN DNM1L CBX5 CSTF1 RAB7A CUL4B AP3B1 MAP4 RBMX MFAP2 TWF1 SRSF3 CALR UFL1 EIF3C SNX2 GIT1 NCAM1 STRN3 GNA12 GSTM3 DCXR RCN2 LRP1B GGH NSUN2 NFASC SRSF2 TKT MYL4 RAP2C RAB34 NPC2 MAGT1 UMPS CALB2 RHOA BZW2 PAK2 PLIN3 NUP98 SEC62 CLIC6 NCLN KIF2A PGM2 DNPEP FKBP4 NEK6 LSM12 PGK2 DCPS EHD2 NEMF PLCL1 PRAF2 GMPPB ELOB RAC2 RAP1B SRSF1 MYPN NDRG2 LBR GPC2 LAMB4 GIT2 BZW1 PGAM5 ILK MYH9 GALK1 ADRM1 ACYP1 LIN7C CPSF3 FAF2 AP1G1 LAMB2 VAC14 ERO1A DVL3 LDB3 ARL1 SYNE2 GANAB ALDOA TLN1 AP1M1 LUC7L PGM1 RALB SURF4 CHMP6 COPB2 IPO7 PAK1 MYH3 P3H3 RTCA WDR18 PPIC KRT85 FUS MSH2 MYOM1 TMED7 CNBP LAMA5 GSTM5 MTA3 TNNC1 PDCD4 FGFR3 HDGF MOB1A BCR PLTP DPP3 NONO ABCF1 FBN1 MON2 RALY LRP1 SYK DDAH1 ACTN3 MAK PCNA CELF2 CHD4 CSN3 STRBP COX5A PIGU CNTN1 CDK3 UFD1 KLC4 SET ARL3 FYN PON2 OSBP2 USP9Y BPNT1 SFXN3 MYH7 CTBP2 DCC PLCG1 TBR1 ARL8A STT3B NAA15 LSM4 RAB15 RRBP1 TOP1 LMAN1 PSMD8 FTO MAP1A CRIP2 PSMD6 KIF5A IPO4 PDXK RAB12 GABPA ACTN2 TNPO2 RTL8C CDK2 BIN1 UBE3A PDS5A PTPA DEK DCTN4 APOE RPAP1 GBF1 TNIK CARM1 DDAH2 HMGB2 RAB1B RAB10 PLOD2 POGZ SEC13 CUL3 CLIC1 CKAP4 FBLL1 GNA14 MYH4 MMS19 UGDH CMC1 GNL1 AP3D1 DHCR7 FADS2 LMAN2 DDX46 P4HA1 RAP2A SF3B1 PELP1 MAP1S PTMS CDK12 TFAM MYH8 MYADM NUCB1 RAB6B DDX18 PTBP2 RBM15 TNNI1 GNAI2 CDK18 PDS5B CENPV EHD1 PBDC1 RPN1 ILF2 MACF1 STK39 PYGL NSF PURA MEAK7 MYO1B MYLK ABCD3 ABI2 NRDC CISD2 SRRM2 EIF3I GSTM1 SRP68 SYNC SYT1 SMU1 PPIL1 FKBP9 EIF3H AKT3 NUDT3 EMC1 RTN3 CRKL YLPM1 DDX6 MYH10 EFNB1 TRAPPC14 CAPZB EFHD2 TPM1 UBE3C AIP KDM1A PGM5 CDC37 CPSF7 MYL1 PDCD6 NOP58 SNX12 ECH1 IPO5 PARP1 CLIP2 GPX8 NCDN PGS1 AGAP3 CLCN5 HKDC1 SCRN2 VPS18 SNX6 MCM2 VPS45 CPNE1 ATP4A PTGR1 IDI1 OXSR1 KLC1 UBA1 RAB4A CD276 RBM14 PIN1 SULF1 ANXA4 LARP1 ACADM ALDOC XRCC5 CRYAB GPX1 STT3A SRSF5 NID2 NUBP1 PTBP1 HOOK3 CHD5 RHOB NUBP2 GYS2 PUM2 OAT SGPL1 BAX TMED2 PTK7 CLCN3 MOV10 MIF MYO5A TSN HIP1R GPM6B AASS P3H1 MANF MATN2 MYH2 BLVRB DDX3X GAMT GNA11 GCN1 DPM1 NUMA1 NSDHL FLOT2 OTUB1 PCBP1 SND1 PIR CNPY2 FLNC SVIL TMX3 CD59 WASF2 KLC2 TIA1 SF3B2 PSME2 AGAP1 GGCT CKAP5 DKC1 MCTS1 DBNL P4HA2 DCLK1 ACTN4 RTN1 COPG2 DDB1 GSTP1 ESYT1 PEA15 ARF5 SNTB1 CHERP TCEA1 RAB6A DDX5 NCAN GLOD4 GFAP SNX1 TNPO3 PCLO ANXA6 FAHD1 SAR1A TWF2 CUL4A CDC42 ARPC4 APLP2 NBEA PPT1 GFPT2 CRTAP REV1 AIMP1 STAT3 GFPT1 MYDGF PDPR TIGAR SRSF6 SYN3 GPC1 PMVK NAMPT RAB5A CMTR1 MLEC KIF1A PHB2 TPP1 LRBA DHX15 CHD3 VAPA RAC1 TPM4 MYH14 RCC2 BCAT1 SRPRB RAB21 HPCA LY6H NBAS RTCB MSH6 NISCH ACOT9 SNX4 SLK U2AF1 RUFY3 UBXN6 DIP2B HYOU1 RIC8A MYBPH AP2M1 SUGP2 RAB1A SAFB2 EIF3J SCYL1 HEXA LMNB2 VDAC1 NOLC1 CAP1 COPG1 HINT1 PEF1 G3BP1 PLOD1 MPI LMNA KRT81 XPOT REEP5 PIGS SPON1 EXOC1 CDK6 AGK PSMD4 FABP5 EHD3 UBFD1 SMC3 TPBG NEO1 USO1 SF3A2 PCCB RAB5C PUF60 FKBP2 RAD21 WDR47 DCAF7 CYB5B PDIA3 MTPN RAB2B ELP1 CERS6 MARK3 MOGS CUL1 CD47 KIF1B POSTN BASP1 TBCD CLIC4 SGTA UBA3 EIF3M PSMD3 PHB1 PDIA4 AP2B1 NELFB PRDX5 PXDNL APEX1 TEX10 AP3M2 CDK9 VDAC2 L1CAM UBE2C STAT1 GPAA1 RBM12 VPS35 SCD5 PPM1B FLII PRKRA HM13 BLK CASQ2 VAMP3 DDX42 DENR TMOD2 SARNP SKP1 IDH3A DDX3Y PPME1 ASAH1 MYO6 PLEC SAR1B NRCAM PEPD MYL6B LSAMP DHX30 PPM1G PRDX1 AP2A1 MYL9 PALM MSMO1 CBR1 CNOT1 CD81 MCM7 TMED9 MYOZ2 PDIA6 PLD3 FABP7 MTA2 NFIA GPC4 CAPG PRR36 RAC3 GHITM FKBP3 FN3K MCM4 DOCK7 LASP1 CUL5 SARM1 NCALD PSME1 MYH11 FSCN1 CHID1 NAA16 COPE UBE2O KCTD8 TXNL1 CHMP5 UBE2K PRPS2 MCM6 CALM1 LMNB1 WDR1 RAB14 ACTN1 AIFM1 RBM4 GNAZ VTA1 GSTK1 TRIM2 RAN CSN2 ECI1 NMT1 SRP14 BAG6 CUTA PYGB MAP1B RBM39 HSPB2 FHL1 RAI14 GMPPA RHEB EHD4 AGO2 LIN7A GNS CDK5 GNA13 DCLK2 TKFC PSMD2 DAD1 ANK3 CCAR1 FOLR1 PRPS1 CD9 TNNT2 IST1 BDH2 EIF3G RCN1 AP3B2 WDR82 RO60 ACSL3 XPO7 ALDH2 RCC1 SMG1 FEM1C RAB13 HTRA1 WDR37 NOP56 RAB8A STAU1 CDK1 GSTT1 VDAC3 TBCB EPN1 PLOD3 SRR SCRIB SMYD3 PRRC1 CNN3 TMX2 PRDX3 MGST3 NUDC RBM25 MYH6 GDAP1 DDX23 MYO1C HUWE1 OGDHL HCFC1 FBLN1 CHTOP TRIO WASF1 SEC63 NAT10 PCBP3 CAP2 MYH1 FIS1 SF3A3 PBX1 PPIH PTPRS STMN2 COPA MTCH2 PRKDC SART3 ERP29 ACSL1 SUMO1 ITPA EIF3K CDS2 SNRPA NEDD8 TMCO1 CLIP1 TTYH3 MYOM3 FKBP8 PGAM1 TMX1 PURB RBBP7 APMAP CIRBP NOVA1 HDHD2 OBSCN DMD CELF1 ZYX SHPK USP9X TOP2A LAMC1 KIF5C PTPRD CALD1 EFL1 BUB3 ANK2 VPS4B NEDD4 YKT6 SFXN1 PACS1 NAGK MTCL3 AMPD2 GRB2 CUL2 CNN2 ACTB RIDA TNNT3 FUBP1 PGK1 MYOM2 RTRAF FLOT1 TMOD3 PRDX2 MTAP CORO7 MCM3 SRPRA DTD1 CPNE3 NOP2 DCTN2 ICE1 DHX9 NPTN ELP3 SRRT PTBP3 SUMO2 CSPG4 IDH3G AIMP2 CTBP1 ISLR EDC4 STK26 RRAGC EIF3E HPF1 SFRP1 UXS1 GNAQ PRDX4 ABCE1 TOM1 HDAC2 TPM2 SRP72 STK25 NUP93 TBCE MAT2B PPM1F GNL3 FXR2 ARF4 HSDL1 GLRX3 ILF3 RACK1 RAB35 STAU2 PPID PXDN GMPR2 TMOD1 DAG1 RALYL IRGQ FSD1 RAB8B PLCB3 NOMO1 API5 SAE1 PAIP1 OBSL1 IMPA1 XRCC6 FLNB RAB3C PCBP2 ADK CBR3 NUP43 XIRP1 STAG2 ASAP1 STX1B XPO1 STK24 HIBCH LAMA1 XRN2 GSTM2 CSTF3 MORC2 NASP TNPO1 OLA1 EIF3F TECR SRP54 UBE2N FMR1 MYOF IPO9 SRSF9 MYL6 CADM4 STRAP SDHB VPS29 CALB1 NFIB CRK CDC73 BAZ1B ASPH ENAH MYEF2 PKN1 CAND1 RPN2 UBA5 TBCA AHSA1 TPPP3 HSPB1 CPT2 G6PD RAB3D PANK4 RBP2 FXR1 BRD4 QKI RGPD3 ARF1 AP2A2 DDX1 GATM SRC EXOC4 TPR ASNS MCM5 KNTC1 BLMH CCAR2 RALA PSMD7 ARPC2 PPM1E TRAP1 PSPC1 EIF3D BRAF RAB18 ERP44 PPM1A NQO2 IPO8 GRHPR COTL1 HMGN2 PARVA CPNE4 DDX17 ERBB2 IVD DCTN3 ETFB SAP18 NXN GGA2 SCFD1 MESD FUBP3 NAA10 PA2G4 SYNM VAT1 RHOC RDH11 CSDE1 GSK3B TLN2 SCRN1 NID1 CMC2 EEA1 CALU ETFA AP1B1 RAB2A KTN1 XRCC1 GSTO1 EXOC8 MEST AGO3 OGA G3BP2 ANXA1 PSMD5 VAMP2 CPSF6 SSRP1 NQO1 HDAC1 ARL8B ANXA2 MTREX SRSF4 GPM6A RAB3B U2AF2 CBX3 ALDOB RELCH ZW10 FBN2 SNX27 DCTN1 AKT1 CNDP2 PEBP1 NCBP1 AMPH RBBP4 CNTFR SNX3 ACAD9 SRSF7 HACD3 FZD2 BTF3 KRT84 RBM8A XPO4 CBX1 GTF2I GNAI3 NIT2 ACLY RAP1A STRN4 RAB3A SF3A1 FLNA PPIB MATR3 RPE TRA2A TPP2 ANXA3 SDHA TIPRL GNAI1 ACACA SMC1A HSDL2 WLS PAK3 STX7 SPCS2 UBA6 H2BC12L LAMB1 SUN2 UCHL1 PTGIS PARK7 LETM1 FZD7 PYGM RYR1 GSK3A DDX21 GLYR1 ARPC3 THYN1 MYH13 ANXA5 GGA1 VAPB CAND2 LDHA HMOX2 SRPX TRA2B STMN1 TFG SMYD1 EIF3L CD44 RBM4B ARF6 EIF3A SFPQ VAT1L VPS4A FARP1 DDX50 ADPGK SBDS IDE HMGB1 PTN NIT1 EIF3B PSMD1 HGS TPM3 ABR LSM3 AP3M1 TOP2B DCX RAB37 PPOX SNW1 ELOC SYN1 LAMP2 MRE11 AKT2 PALLD PSIP1 GYS1 LAMA4 ANXA7 UBR4 C1QBP IGSF3 DUT LMF2 PRDX6 FAS MAP2 CROCC TNNT1 LCK TNNC2 LDHB COPZ1 RTN4 GSTA4 STIP1 SCYL2 EMD CSK SNTB2 NMT2 HMGB3 CSRP2 FEN1 NOVA2 SF3B3 AGO1 NUDT5 PCCA SP100 ARL2 PPIA
